Paper: PMC4813135
Gene lists read by software from the paper's tables and supplementary files (Rummagene). Names were converted to human gene symbols, whatever the organism studied; row order is not kept.

Column: ijms-17-00271.nxml--Genes
Caption: we compared our array-CGH results with those reported in literature for invasive bladder tumors (**Table 1**)  Array comparative genomic hybridization (array-CGH) results. Comparison with literature% Loss HGINCCND1 *E2F3/SOX4EGFRPPARGPVRL4 *YWHAZ *MDM2HER2YAP1CCNE1MYCFGFR3 *MYCL1 *BCL2L1BEND3 *BIRC3GDI2 *PRKCISOX4CDKN2APTENNCOR1CREBBPRB1ARID1AFHITIKZF2LRP1BPDE4DWWOX
Genes (29): ARID1A, BCL2L1, BEND3, BIRC3, CCND1, CCNE1, CDKN2A, CREBBP, EGFR, ERBB2, FGFR3, FHIT, GDI2, IKZF2, LRP1B, MDM2, MYC, MYCL, NCOR1, NECTIN4, PDE4D, PPARG, PRKCI, PTEN, RB1, SOX4, WWOX, YAP1, YWHAZ
